Paper: PMC9336119
Gene lists read by software from the paper's tables and supplementary files (Rummagene). Names were converted to human gene symbols, whatever the organism studied; row order is not kept.

Column: Table2.XLSX-string_interactions-Supplementary_Table_1_PPI_network_of_RAB39B; Table2.XLSX-string_interactions-Unnamed_1
Caption: Click here for additional data file
Genes (11): AGFG1, C9orf72, DENND5A, DENND5B, GDI1, RAB39A, RAB39B, RAB8A, SMCR8, SQSTM1, WDR41
